Paper: PMC12269975 (part 6 of 9)
Source: Rummagene, which extracts columns of genes from supplementary tables. Genes are given as human symbols even where the study used another organism, and not in the table's order.

Column: mmc4.xlsx-GSE97214-Ensembl_Gene_ID
Genes (2329): A2M AACS AADAT AASS ABAT ABCA10 ABCA4 ABCA8 ABCA9 ABCB4 ABCB9 ABCC4 ABCC9 ABCG2 ABHD15 ABHD6 ABI3BP ACAA1 ACACA ACAD11 ACADL ACADS ACADSB ACER2 ACKR4 ACKR5 ACLY ACOT11 ACOX2 ACSL1 ACSL3 ACSL4 ACSL5 ACSM1 ACSM2A ACSM3 ACTG1 ACTN2 ACY3 ADA2 ADAM23 ADAMTS13 ADAMTS15 ADAMTS2 ADAMTS5 ADAMTSL2 ADAMTSL3 ADCK5 ADCY5 ADCY7 ADGRA3 ADGRE1 ADGRF5 ADGRG2 ADGRG7 ADH1A ADH1B ADH1C ADH4 ADH6 ADISSP ADM2 ADORA3 ADPRHL1 ADRA2B ADSL AFAP1L2 AFF1 AFF3 AFM AFP AGL AGXT AHNAK2 AIFM2 AIFM3 AJM1 AKAP12 AKAP19 AKR1B10 AKR1B15 AKR1C1 AKR1C2 AKR1C3 AKR1D1 ALAS1 ALB ALDH18A1 ALDH1A3 ALDH1B1 ALDH2 ALDH6A1 ALDH8A1 ALDOA ALDOC ALG3 ALLC ALPK3 ALYREF AMACR AMER1 AMHR2 AMIGO3 AMOT AMOTL2 AMPH ANAPC11 ANGPT2 ANGPTL1 ANGPTL2 ANGPTL3 ANGPTL6 ANK3 ANKRD22 ANKRD24 ANKRD37 ANKRD55 ANKRD65 ANKS1A ANKS6 ANLN ANO10 ANO3 ANTXR2 ANXA10 ANXA2 ANXA3 ANXA8 AOAH AOC3 AP1M2 APBA2 APLNR APOA1 APOA5 APOF AQP4 AQP9 ARFGEF3 ARHGAP10 ARHGAP11A ARHGAP11B ARHGAP20 ARHGAP24 ARHGAP31 ARHGAP39 ARHGEF39 ARHGEF6 ARID3A ARK2C ARMH4 ARSD ART4 ASB4 ASF1B ASNS ASPA ASPDH ASPG ASPH ASPHD1 ASPM ASPN ASRGL1 ASS1 ATAD2 ATAD3C ATOH8 ATP11C ATP13A4 ATP1B2 ATP5MC1 ATP6V1C1 ATP6V1C2 ATP7B AURKA AURKB AUTS2 AXIN2 AXL AZGP1 B3GALT5 B3GAT1 B3GAT3 B3GNT3 B3GNT5 B3GNT8 B4GALT2 BAALC BACE2 BAIAP2L2 BAK1 BBLN BBOF1 BCAM BCAP31 BCAS1 BCAS4 BCKDHB BCL2 BCL2L14 BCL9 BCO2 BDH2 BEND3 BEST1 BEX1 BEX5 BHLHA15 BICDL1 BIRC3 BIRC5 BLM BLOC1S3 BMAL2 BMP10 BMP2K BMP5 BMPER BOLA2 BOLA2B BOLA3 BOP1 BRMS1 BTBD19 BTK BTNL8 BUB1 BUB1B BZW2 C10orf105 C14orf180 C16orf46 C17orf58 C1QB C1QC C1QTNF1 C1QTNF3 C1orf162 C1orf35 C20orf96 C21orf58 C3AR1 C3orf85 C4orf33 C5orf34 C7 C8A C8orf33 C8orf76 C9orf152 C9orf72 CA12 CA2 CA3 CA5A CABP4 CABYR CACNA2D1 CACNG4 CAMK2B CAMK2N2 CAND2 CAP2 CAPG CAPN12 CAPN8 CASS4 CASTOR2 CAT CATSPER2 CATSPERQ CAVIN2 CBFA2T3 CBS CBX4 CBX8 CCBE1 CCDC107 CCDC137 CCDC138 CCDC163 CCDC167 CCDC170 CCDC24 CCDC3 CCDC34 CCHCR1 CCL14 CCL20 CCL21 CCL23 CCL8 CCN1 CCNA2 CCNB1 CCNB2 CCNB3 CCND1 CCNE1 CCNE2 CCNF CCNP CCR1 CCT3 CCT5 CCT6A CCT6B CD109 CD14 CD160 CD163 CD180 CD1D CD200 CD200R1 CD207 CD226 CD24 CD244 CD300A CD300E CD34 CD4 CD5L CD69 CD81 CDA CDADC1 CDC123 CDC14B CDC20 CDC25A CDC25B CDC25C CDC37L1 CDC45 CDC50B CDC6 CDC7 CDCA2 CDCA3 CDCA4 CDCA5 CDCA7 CDCA8 CDH13 CDH19 CDH23 CDH24 CDH5 CDHR2 CDK1 CDKN2A CDKN2C CDKN3 CDPF1 CDT1 CDYL2 CEACAM16 CELF2 CELSR3 CENPA CENPC CENPE CENPF CENPH CENPI CENPK CENPL CENPM CENPQ CENPU CENPW CEP131 CEP15 CEP55 CEP72 CES3 CES4A CES5A CETP CFAP251 CFAP68 CFAP90 CFD CFP CFTR CH25H CHAF1B CHD1L CHD7 CHEK1 CHEK2 CHL1 CHLSN CHML CHMP4C CHN2 CHRDL2 CHRM4 CHST10 CHTF18 CIB2 CIDEB CIP2A CKAP2L CKAP4 CKLF-CMTM1 CKS1B CKS2 CLDN10 CLDN15 CLDN22 CLEC10A CLEC12A CLEC1B CLEC3B CLEC4F CLEC4G CLEC4M CLEC9A CLGN CLIC6 CLN3 CLN8 CLSPN CLVS1 CMPK2 CMSS1 CMTR2 CNDP1 CNGA1 CNIH3 CNIH4 CNNM1 CNPY2 CNRIP1 CNTN3 CNTN4 COA6 COBLL1 COCH COL11A2 COL14A1 COL15A1 COL24A1 COL25A1 COL4A3 COL4A4 COL6A1 COL6A6 COL7A1 COLEC10 COLEC11 COLEC12 COLGALT2 COMMD4 COMMD5 COPS5 CORO2B COX18 COX6C COXFA4L3 CPAMD8 CPE CPEB3 CPED1 CPN2 CPNE7 CPS1 CR1 CRACD CRACR2B CREB3L3 CRELD2 CRHBP CRIP1 CRIP3 CRISPLD1 CROCC2 CRP CRYBG1 CRYBG2 CSF1R CSF3R CSKMT CSPG4 CSPP1 CSRNP1 CSRNP3 CSRP2 CSTA CSTB CTBS CTH CTNNA3 CTNND2 CTSA CTTNBP2 CTU1 CTXND1 CUTA CX3CR1 CXCL12 CXCL14 CXCL2 CXCL6 CXCR1 CXCR2 CYB5D2 CYBRD1 CYC1 CYGB CYP17A1 CYP1A1 CYP1A2 CYP26A1 CYP27B1 CYP2B6 CYP2C19 CYP2C8 CYP2C9 CYP2J2 CYP2U1 CYP39A1 CYP3A4 CYP3A43 CYP3A7 CYP46A1 CYP4A11 CYP4A22 CYP4F2 CYP4V2 CYP7A1 CYS1 DAAM1 DAAM2 DACH1 DACT1 DAO DAPK2 DBH DBN1 DBT DCAF13 DCAF4 DCAF4L1 DCHS1 DCN DCTPP1 DCXR DDB2 DDIAS DDX11 DDX39A DDX60L DENND2A DEPDC1 DEPDC1B DEPDC7 DERL3 DHCR7 DHRS13 DIAPH3 DIPK2B DIRAS3 DISC1 DIXDC1 DKC1 DLC1 DLG2 DLG3 DLG5 DLGAP5 DLK2 DMD DMGDH DMRTA1 DNAH14 DNAH5 DNAJA4 DNAJB11 DNAJC25 DNAJC6 DNASE1L3 DNLZ DNMT3B DOCK10 DOCK2 DPEP2 DPF3 DPH2 DPP3 DRD1 DRICH1 DSCC1 DSE DSG1 DSN1 DTL DTNA DTYMK DUOX2 DUSP1 DUSP23 DUSP5 DUSP6 DUSP9 DYNLT4 DYNLT5 DZIP1 E2F1 E2F2 E2F5 E2F8 EBF1 ECM1 ECM2 ECT2 EDIL3 EDN1 EDNRB EEF1A2 EEF1AKMT4 EEF1AKMT4-ECE2 EEF1D EEF1E1 EFCAB6 EFCC1 EFNA1 EFNA3 EFNA4 EFNB3 EFS EGR1 EGR2 EGR3 EHD3 EHHADH EHMT2 EID3 EIF2S2 EIF3E EIF3H EIF4A3 EIF4EBP1 EIF5A2 EIF5B EIF6 ELAPOR1 ELAPOR2 ELF3 ELFN2 ELOC ELOVL7 EMB EMC2 EME1 EMID1 EMILIN1 EML1 ENAH ENDOD1 ENG ENO1 ENO3 ENPP2 ENTPD2 ENTREP3 EPB41L3 EPB41L4A EPHA2 EPHA3 EPHB6 EPHX2 EPOR EPPK1 EPRS1 EPS8L3 ERCC6L ERI2 ERICH5 ERRFI1 ESCO2 ESF1 ESM1 ESR1 ESRP1 ESYT3 ETFDH ETS1 ETV4 ETV7 EVI2B EXO1 EXOSC4 EXPH5 EYA2 EYS EZH2 F11 F2R F8 FAAP24 FABP5 FADS1 FADS2 FAIM FAM124A FAM13A FAM149A FAM151A FAM163B FAM167B FAM180A FAM222A FAM241B FAM50A FAM86B1 FANCC FANCD2 FANCE FANCG FANCI FARSB FAS FASN FAT4 FAXDC2 FBF1 FBL FBLIM1 FBLN5 FBP1 FBXL18 FBXL6 FBXO27 FBXO43 FBXW10 FBXW10B FCER1A FCER2 FCGR2B FCGR3A FCGR3B FCN1 FCN2 FCN3 FCRL1 FCRL6 FDPS FEN1 FERMT2 FEZ1 FGD2 FGF11 FGF2 FGF21 FGL2 FHAD1 FHIP1A FHIT FHL1 FICD FIGNL2 FITM1 FKBP11 FKBP1B FLAD1 FLNC FLRT2 FLT3 FLT4 FLVCR1 FMO2 FNDC10 FOLH1 FOS FOSB FOXD2 FOXF1 FOXH1 FOXK2 FOXM1 FOXN4 FOXO1 FOXP2 FOXP4 FPR1 FPR2 FPR3 FREM1 FREM2 FRMD4B FRMD6 FSD1L FSTL1 FTCD FTH1 FTL FUNDC2 FUT2 FXN FXYD6 FYB2 FZD1 FZD4 FZD6 G6PD GAB3 GABARAPL1 GABRE GABRP GADD45A GADD45B GAL3ST1 GALNT12 GALNT14 GALNT16 GAN GAPT GAREM1 GAREM2 GARS1 GAS1 GAS2L3 GATA6 GATM GBA1 GBA3 GBP2 GCDH GCGR GCH1 GCKR GCNT1 GCSAM GDAP1 GDF2 GDNF GFUS GGH GGT5 GIMAP6 GIMAP8 GINS1 GINS2 GINS4 GJC1 GLA GLDN GLMP GLP2R GLS2 GLUD2 GLYATL1 GLYCTK GMNN GNA14 GNAO1 GNAZ GNB4 GNB5 GNE GNG2 GNG7 GNL3 GNMT GOLGA8N GOLGA8O GOLGA8Q GOLGA8R GOLGA8T GORAB GOT2 GP1BA GPAA1 GPAT3 GPAT4 GPATCH4 GPC3 GPD1 GPER1 GPI GPM6A GPM6B GPR143 GPR146 GPR158 GPR17 GPR37L1 GPR62 GPR65 GPR82 GPR88 GPRASP1 GPRIN2 GPSM1 GPT GPT2 GPX2 GPX7 GRAMD1A GRAP GRAPL GREM1 GRHL2 GRHPR GRINA GSDMD GSTA4 GSTM2 GSTM5 GSTO2 GSTZ1 GTF3C6 GTPBP4 GTSE1 GUCY1A1 GUCY1A2 GUCY2C GYS2 GZMK H2AC18 H2AC19 H2AC20 H2AC8 H2AX H2AZ1 H4C14 H4C15 HACD4 HADH HAMP HAND2 HAO1 HBA1 HBA2 HBB HDAC11 HDAC9 HECW2 HELLS HEPACAM HEPN1 HERC3 HERC5 HERC6 HES6 HEY1 HEY2 HGF HGFAC HGH1 HGS HHIP HHIPL2 HILPDA HJURP HK3 HKDC1 HLF HM13 HMCN1 HMGA1 HMGB2 HMGB3 HMGCS1 HMGN2 HMMR HOGA1 HOMER1 HOXB3 HOXB4 HOXB6 HOXD4 HPD HPSE HRAS HRCT1 HRG HROB HS3ST3A1 HSD17B2 HSD17B3 HSF1 HSF4 HSP90AA1 HSP90AB1 HSPA5 HSPB1 HSPD1 HSPE1 HSPE1-MOB4 HTR2B HTRA1 HTRA3 HUNK HYDIN HYOU1 ID1 ID3 IDI1 IDO2 IER2 IFI27L1 IFI44 IFI44L IFIT1 IGF1R IGF2BP1 IGF2BP2 IGF2BP3 IGFALS IGFBP3 IGFBPL1 IGSF10 IGSF3 IKBKG IKZF1 IL10 IL10RA IL13RA2 IL17RE IL18R1 IL1RAP IL20RB IL27 IL2RB IL32 IL33R IL36R ILF2 IMPA2 IMPDH2 INAVA INKA2 INMT INTS7 INTS8 IP6K3 IPCEF1 IQGAP3 IRAG2 IRAK1 IRF8 ITFG1 ITGA6 ITGA9 ITGAD ITGB3 ITGB3BP ITGB8 ITIH4 ITIH5 ITLN1 ITPKA IVD IZUMO4 JAG2 JDP2 JPH1 JPT1 KANK4 KAZN KBTBD11 KCNA3 KCNAB3 KCND3 KCNIP3 KCNJ11 KCNJ15 KCNJ16 KCNJ8 KCNK17 KCNK5 KCNMB4 KCNN2 KCNN3 KCP KCTD12 KCTD14 KCTD17 KDELR3 KDM8 KDR KHDRBS3 KIAA0825 KIF11 KIF14 KIF15 KIF18A KIF18B KIF19 KIF20A KIF20B KIF23 KIF26A KIF2C KIF4A KIFC1 KIFC2 KISS1 KLF9 KLHDC7A KLHL2 KLHL29 KLHL4 KLKB1 KLRF1 KMT5C KNDC1 KNL1 KNSTRN KNTC1 KPNA2 KPNA7 KPTN KRT19 KRT23 KRTCAP2 LAGE3 LAMA2 LAMA4 LAMC3 LAPTM4B LBP LCA5 LCAT LCN2 LDB2 LDHD LECT2 LEF1 LGALS1 LGALS3 LGALS3BP LGALS4 LHX2 LHX6 LIFR LIG4 LILRA1 LILRA2 LILRA5 LILRB1 LILRB2 LILRB5 LIMK2 LIN9 LIPC LMNA LMNB1 LNP1 LOC102724560 LOC112694756 LOX LPAR1 LPAR5 LPGAT1 LRAT LRATD1 LRRC1 LRRC14 LRRC24 LRRC25 LRRC31 LRRC4 LRRC4C LRRC55 LRRC69 LRRC7 LRRC75A LRRK1 LRRK2 LRRN3 LSM2 LSM4 LTBP1 LTK LY9 LYVE1 LYZ MACC1 MACIR MAD2L1 MAF MAF1 MAFB MAGED4 MAGED4B MAGI2 MAL2 MAML2 MAMSTR MAN1C1 MAN2B2 MANF MAP2 MAP3K7CL MAP7D2 MAPK10 MAPK11 MAPK12 MAPK13 MAPK8IP2 MAPT MARCO MASP1 MAT1A MBL2 MBLAC1 MBOAT2 MCC MCF2L2 MCHR1 MCM10 MCM2 MCM3 MCM4 MCM5 MCM6 MCM7 MCM8 MCMDC2 MCOLN3 MCRIP1 MCTP2 MDK ME1 MEFV MELK MESP1 METTL1 MEX3A MFAP3L MFSD2A MGAM MID1IP1 MIF MIOX MIS18A MKI67 MLLT11 MLYCD MME MMEL1 MMP11 MMP17 MMP9 MMRN1 MND1 MNDA MNS1 MOGAT2 MOGAT3 MOSPD1 MPDZ MPEG1 MPP7 MRAP2 MRC1 MRC2 MRNIP MRO MROH1 MROH6 MROH7 MRPL13 MRPL15 MRPL24 MRPL47 MRPL48 MRPS12 MRPS23 MS4A4A MS4A4E MS4A6A MS4A7 MSC MSH2 MSH5 MSI1 MSR1 MSRA MSTO1 MT1A MT1E MT1F MT1G MT1H MT1M MT1X MT2A MTBP MTDH MTERF3 MTFP1 MTHFD1 MTHFD1L MTMR7 MTTP MUC1 MUC13 MUC6 MVD MVP MXRA5 MYBL2 MYCT1 MYL6B MYLK MYO10 MYO16 MYO1F MYO7B MYO9A MYOM2 MYZAP N4BP2L1 N4BP3 NAA10 NAA20 NAA80 NAAA NAALAD2 NAALADL2 NABP2 NAGS NALCN NAP1L3 NAP1L5 NARF NAT2 NAT9 NAV3 NAXE NBEA NCAM1 NCAPG NCAPH NCKAP5 NCR3LG1 NDC80 NDFIP2 NDNF NDRG2 NDST3 NDUFAF2 NDUFAF6 NDUFB9 NEB NECAB3 NEFH NEGR1 NEK10 NEK2 NELFE NENF NES NETO2 NEU1 NEURL1 NEURL3 NFAM1 NGF NGFR NHP2 NHS NHSL3 NIBAN3 NID2 NIPAL1 NLGN2 NLRC4 NLRP3 NMB NME1 NME1-NME2 NME2 NMUR1 NOP56 NOP58 NOP9 NOSTRIN NOTUM NOVA1 NPAS2 NPM1 NPM2 NPM3 NPR1 NPY1R NQO1 NR3C2 NR4A1 NR4A2 NR4A3 NRARP NRBP2 NRCAM NRG1 NRG3 NRM NRP2 NRSN2 NRXN3 NSDHL NSMCE2 NT5C NT5DC2 NT5DC4 NTAQ1 NTF3 NTN4 NTRK2 NTRK3 NTS NUDCD1 NUDT1 NUDT14 NUDT6 NUF2 NUP85 NUPR1 NUSAP1 NXF3 OAS2 OIP5 OIT3 OLA1 OLFML1 OLFML2B OLFML3 ONECUT2 ORC1 ORMDL2 OSBP2 OTUB2 OXLD1 P2RX3 P2RY1 P2RY12 P2RY13 P3H2 P4HA2 PABPC1 PABPC1L PACSIN1 PAFAH1B3 PAK1IP1 PALM2AKAP2 PAMR1 PANK1 PAPPA PAQR4 PAQR5 PAQR9 PARP1 PARPBP PBK PBLD PBX1 PCDH18 PCDH9 PCDHAC2 PCDHGA10 PCDHGA12 PCDHGA3 PCDHGB6 PCDHGB7 PCDHGC3 PCK1 PCK2 PCLAF PCOLCE PCSK1N PCSK9 PDCD1LG2 PDCD2L PDCD5 PDCL3 PDE1A PDE2A PDE7B PDE8B PDGFA PDGFC PDGFRA PDK1 PDK4 PDLIM7 PDRG1 PDSS1 PDZD11 PDZK1IP1 PDZRN3 PEAR1 PEDS1 PEG10 PELI2 PEMT PER1 PER2 PER3 PES1 PEX11G PFDN2 PFDN4 PFDN6 PFKP PGD PGLYRP2 PGM1 PGM5 PGP PGR PHETA2 PHKA1 PHLDA1 PHLDA2 PHLDB2 PHOSPHO1 PHPT1 PIF1 PIGC PIGU PIK3R1 PIK3R5 PIR PITPNM3 PKD2 PKHD1 PKMYT1 PKN3 PKNOX2 PLA2G15 PLA2G2D PLA2G4A PLA2G5 PLA2G6 PLAC8 PLAG1 PLAU PLCB1 PLCB2 PLCE1 PLCXD3 PLD4 PLEKHF1 PLEKHF2 PLEKHN1 PLG PLK1 PLK2 PLLP PLOD2 PLOD3 PLP2 PLPP2 PLPP3 PLPP4 PLPPR1 PLSCR4 PLVAP PLXDC2 PLXNA3 PLXNA4 PM20D2 PNMA2 PNMA3 PNMA8B PNPLA7 POC1A PODXL PODXL2 POF1B POLD1 POLE2 POLQ POLR2K PON1 PON2 PON3 POP4 POU2AF3 POU5F1 PPA1 PPARG PPFIA3 PPIB PPIL1 PPM1E PPM1K PPP1R14B PPP1R3B PRAF2 PRAM1 PRC1 PRCC PRCD PRDX1 PRICKLE1 PRIM1 PRIM2 PRKAA2 PRKAG2 PRKAR2B PRKDC PRKG1 PROM1 PROZ PRR11 PRR15L PRR19 PRR7 PRRG4 PRRT3 PRSS3 PRTFDC1 PRXL2B PSAT1 PSMB4 PSMD14 PSMD4 PSMG3 PSPH PSRC1 PTCH1 PTCHD4 PTGDR PTGDR2 PTGDS PTGER4 PTGFR PTGIS PTGS1 PTGS2 PTH1R PTH2R PTN PTP4A3 PTPN13 PTPN20 PTPRB PTPRD PTPRN2 PTPRO PTPRS PTRH2 PTTG1 PUF60 PUS1 PUSL1 PVALB PWWP2B PWWP3B PXDN PYCARD PYCR1 PYCR3 PYGB PYROXD2 QDPR QTGAL RAB11FIP1 RAB11FIP4 RAB25 RAB34 RAB3B RAB3D RAB6B RABIF RAC3 RACGAP1 RAD21 RAD51 RAD51AP1 RAD51C RAD54L RAG1 RAMP3 RAN RANBP17 RANBP3L RANGAP1 RAP1GAP RARB RASGEF1B RASGRP4 RASSF5 RASSF9 RBIS RBL2 RBM20 RBM24 RBM3 RBM34 RBMS1 RBMS3 RBP4 RBP5 RBP7 RCAN1 RCBTB2 RCC1 RCL1 RDH5 RECQL4 REEP1 RELB RETREG1 REXO5 RFC4 RFLNB RGCC RGL1 RGPD3 RGS18 RGS4 RHBDD3 RHBDL1 RHBG RHEX RHOB RHOF RIDA RIPK2 RIPOR2 RIPOR3 RMI2 RNASEH2A RNASEL RND3 RNF112 RNF125 RNF144B RNF150 RNF152 RNF157 RNF187 RNFT2 ROBO1 ROBO4 ROM1 RPL17 RPL17-C18orf32 RPL22L1 RPL30 RPL36A RPL38 RPL39L RPL7 RPL8 RPLP0 RPLP1 RPLP2 RPP40 RPS10 RPS10-NUDT3 RPS12 RPS18 RPS20 RPS21 RPS27A RPS5 RPS6KL1 RPS7 RPSA RPSA2 RRAGD RRM2 RRP1 RRP12 RRP15 RRP7A RRP9 RRS1 RSAD2 RSPO3 RTKN2 RTL5 RTL8A RTL8C RTN4RL2 RUMY1 RUMY2 RUMY3 RUMY4 RUNDC3B RUNX2 RUSC1 RXFP1 S100A10 S100A8 S100P SAC3D1 SACK1D SACK1F SACK1H SAE1 SALL1 SALL2 SAMD10 SAMD4A SAMD9 SAPCD1 SAPCD2 SARDH SATB1 SCAMP3 SCARA5 SCARF1 SCD5 SCIMP SCML2 SCN7A SCO2 SCRIB SCTR SCX SDC3 SDF2L1 SEC11C SEC14L2 SEC31B SEC61G SELENOM SELP SEMA3D SEMA5A SEMA5B SEMA6D SEPSECS SEPTIN4 SEPTIN5 SERF1A SERF1B SERPINA12 SERPINA4 SERPINB9 SERPINI1 SESN3 SESTD1 SEZ6L2 SF3B4 SFI1 SFN SFRP1 SFRP5 SGCA SGCB SGIP1 SGO1 SGO2 SGPP2 SH2D6 SH3D19 SHARPIN SHC1 SHCBP1 SHD SHH SHISA8 SHMT1 SIGIRR SIGLEC1 SIGLEC10 SIGLEC11 SIGLEC16 SIGLEC5 SIGLEC7 SIGLEC9 SIPA1L2 SKA1 SKA3 SKAP1 SLC10A1 SLC12A2 SLC14A1 SLC16A10 SLC16A12 SLC16A2 SLC16A3 SLC16A4 SLC16A7 SLC19A3 SLC1A2 SLC1A4 SLC22A10 SLC22A17 SLC23A2 SLC24A4 SLC25A19 SLC25A27 SLC25A33 SLC25A37 SLC25A39 SLC25A42 SLC25A47 SLC26A6 SLC27A5 SLC28A3 SLC29A4 SLC2A2 SLC2A5 SLC2A9 SLC31A2 SLC33A2 SLC34A1 SLC35C1 SLC35D1 SLC35D4 SLC37A2 SLC38A2 SLC38A6 SLC39A1 SLC39A4 SLC39A8 SLC41A1 SLC41A3 SLC44A2 SLC45A4 SLC46A3 SLC47A1 SLC4A10 SLC4A11 SLC4A4 SLC50A1 SLC52A2 SLC5A1 SLC5A11 SLC5A3 SLC6A11 SLC6A12 SLC6A13 SLC6A19 SLC7A1 SLC7A11 SLC7A7 SLC7A8 SLC8A1 SLC9A9 SLC9B2 SLC9D1 SLCO1B3 SLCO1B3-SLCO1B7 SLCO2B1 SLFN5 SLITRK6 SMAD6 SMAD7 SMAD9 SMARCA2 SMARCB1 SMC4 SMCO3 SMG5 SMOX SMPD3 SMYD3 SNAI1 SNCG SNED1 SNRPA SNRPB SNRPC SNRPD1 SNRPD2 SNRPE SNRPF SNRPN SNURF SNX22 SNX32 SOAT2 SOCS1 SOCS2 SOD2 SORL1 SORT1 SOWAHA SOWAHB SOX12 SOX4 SPAAR SPAG5 SPART SPATA18 SPATA24 SPATC1L SPC24 SPC25 SPDL1 SPHK1 SPIC SPINK1 SPMIP1 SPNS2 SPON2 SPP2 SPRY2 SPRY4 SPRYD4 SPSB1 SPSB4 SPTSSA SQLE SQSTM1 SRD5A2 SREBF2 SRM SRPRB SRPX SRXN1 SSC4D SSR2 SSR3 ST3GAL6 ST6GAL2 ST6GALNAC3 ST6GALNAC4 ST8SIA3 STAB1 STAB2 STARD13 STC1 STC2 STEAP3 STEAP4 STIL STIP1 STK32A STK39 STMN1 STON2 STPG3 STX1A STXBP6 SUB1 SUCNR1 SULT1B1 SULT1C2 SULT1E1 SVEP1 SYCE2 SYN1 SYN3 SYNE1 SYNE4 SYNPO2 SYP SYT12 SYT9 SYTL2 SYTL5 TACC3 TACSTD2 TAGLN2 TAPT1 TAT TATDN1 TBC1D16 TBC1D30 TBC1D4 TBCB TBCE TBX19 TBXA2R TBXAS1 TCF19 TCF21 TCHH TCIM TCOF1 TDO2 TDRD15 TDRD6 TDRKH TEAD2 TEC TECTA TEDC2 TEK TENM2 TERT TESC TESMIN TET2 TFPI2 TFRC TGFA TGFBR3 TGM3 THAP8 THBD THBS4 THY1 TICRR TIGD2 TIGD5 TIMD4 TIPE3 TK1 TKT TLCD1 TLCD4 TLCD5 TLE4 TLR1 TLR2 TLR3 TLR4 TLR6 TLR7 TM4SF5 TMC7 TMED3 TMEM100 TMEM106C TMEM119 TMEM132E TMEM147 TMEM14A TMEM150B TMEM160 TMEM182 TMEM191C TMEM192 TMEM198 TMEM200C TMEM201 TMEM220 TMEM25 TMEM258 TMEM26 TMEM266 TMEM45B TMEM47 TMEM54 TMEM65 TMEM70 TMEM71 TMEM74 TMEM74B TMEM81 TMEM82 TMEM9 TMEM92 TMEM97 TMIGD3 TMSB10 TMT1A TNFRSF10D TNFRSF25 TNFRSF4 TNFSF11 TNFSF15 TNN TNXB TOMM40 TOMM5 TOMM6 TONSL TOP1MT TOP2A TOP6BL TP53I3 TP73 TPD52 TPGS2 TPM2 TPPP2 TPRG1 TPRN TPX2 TRABD2A TRABD2B TRAF2 TRAIP TRANK1 TRIB3 TRIM11 TRIM16 TRIM17 TRIM22 TRIM28 TRIM31 TRIM47 TRIM59 TRIM6 TRIP13 TRMT61A TRMT9B TRNP1 TRO TROAP TRPV6 TSACC TSC22D3 TSLP TSNAXIP1 TSPAN11 TSPAN12 TSPAN7 TSPAN8 TTC36 TTC39A TTK TTR TUBA1B TUBA1C TUBB2A TUBB2B TUBB4A TUBE1 TUBG1 TUFT1 TXK TXN TXNL4A TXNRD1 TYMS TYW2 UBAP2 UBD UBE2C UBE2QL1 UBE2S UBE2T UBE2V2 UCK2 UFC1 UGDH UGT1A3 UGT1A4 UGT2B10 UGT2B11 UGT2B7 UHRF1 UNC119 UNC5C UQCC2 UQCC5 UQCRB UQCRH UQCRHL USP2 USP27X USP53 UTP14A VASH2 VBP1 VCAM1 VDR VEPH1 VIP VIPR1 VIRMA VMO1 VMP1 VNN2 VPS28 VPS72 VSIG10L VSIG4 VSTM2L VTCN1 VWA1 VWA7 VXN WBP1L WDFY3 WDFY4 WDHD1 WDR62 WDR76 WFDC1 WFDC2 WHRN WNK4 WNT11 WNT2 WWC2 XK XRCC2 YBX3 YDJC YIF1B YWHAZ ZBTB7C ZC3H3 ZEB2 ZFP1 ZFP36 ZFP41 ZFP82 ZFPM2 ZFTRAF1 ZFYVE28 ZGPAT ZHX1 ZHX1-C8orf76 ZHX2 ZKSCAN3 ZNF165 ZNF208 ZNF233 ZNF239 ZNF462 ZNF469 ZNF517 ZNF572 ZNF607 ZNF669 ZNF692 ZNF706 ZNF726 ZNF727 ZNF775 ZNF793 ZNF813 ZNF93 ZP3 ZSCAN31 ZSWIM6 ZWINT ZYG11A

Column: mmc5.xlsx-GSE29721-Unnamed_6
Genes (1669): A1BG A1CF AACS AADAT AASS ABAT ABCA6 ABCA8 ABCA9 ABCB4 ABCC10 ABCC9 ABCG2 ABCG5 ABCG8 ABHD14B ABHD17C ABHD6 ABI1 ABI3BP ABL2 ACAA1 ACAA2 ACACB ACADL ACADS ACADSB ACADVL ACBD6 ACER3 ACKR5 ACLY ACMSD ACOT8 ACOX1 ACOX2 ACSL1 ACSL4 ACSL6 ACSM2A ACSM2B ACSM3 ACSM5 ACTG2 ACTL6A ACVR1C ADAM10 ADAMDEC1 ADAMTS13 ADAMTSL2 ADAMTSL3 ADCK2 ADCY1 ADGRD1 ADGRG6 ADGRG7 ADH1A ADH1B ADH1C ADH4 ADH6 ADHFE1 ADI1 ADORA3 ADRA1A AFF3 AFM AFP AGBL3 AGFG1 AGO2 AGPS AGXT AGXT2 AHNAK AIFM2 AJUBA AKR1B10 AKR1C1 AKR1C4 AKR1D1 AKR7A3 ALB ALDH1B1 ALDH1L1 ALDH2 ALDH4A1 ALDH5A1 ALDH6A1 ALDH8A1 ALDOA ALDOB ALKAL2 ALLC ALPK2 ALYREF AMDHD1 AMT ANG ANGEL2 ANGPTL1 ANGPTL3 ANGPTL6 ANKRD29 ANKRD37 ANKRD55 ANLN ANP32E ANXA10 ANXA2 AOX1 APCS APH1A APLNR APOA1 APOA5 APOBEC3B APOC3 APOF APOH APOM AQP1 AQP9 AR ARFGEF1 ARFGEF3 ARG1 ARHGAP18 ARHGEF5 ARID3A ARK2C ARL6IP6 ARPP19 ART4 ASAP1 ASCC3 ASGR1 ASGR2 ASL ASNS ASPA ASPH ASPM ASRGL1 ASS1 ASXL1 ATAD2 ATF5 ATF7 ATOH8 ATP11C ATP6V1C1 AURKA AVPI1 AVPR1A AZGP1 AZI2 AZIN1 B3GALNT1 B3GNT5 B4GALT6 BAAT BAG2 BAIAP2L1 BARD1 BASP1 BBOX1 BCAT1 BCHE BCKDHB BCO2 BCOR BDH1 BDH2 BEND3 BEX1 BEX2 BGN BHMT BIRC5 BLM BLOC1S4 BLVRA BLZF1 BMP4 BMPER BOK BORA BPGM BRAF BRIP1 BTBD3 BTG3 BUB1 BUB1B BUB3 C10orf88 C12orf75 C16orf46 C17orf75 C1R C1RL C1S C1orf162 C1orf198 C4orf46 C5orf34 C6 C6orf62 C7 C8A C8B C8G C8orf76 C9 C9orf40 CA12 CA2 CA5A CACYBP CALU CAMK2B CAMSAP2 CAP2 CAPG CAPRIN1 CASK CAT CBFA2T3 CBLL1 CBR4 CBS CBX1 CCBE1 CCDC134 CCDC198 CCDC25 CCDC3 CCDC34 CCL19 CCL20 CCL21 CCL23 CCL28 CCL8 CCNA2 CCNB1 CCNB2 CCND1 CCNE2 CCSAP CCT2 CCT5 CCT6A CD109 CD14 CD1D CD200 CD24 CD2AP CD46 CD58 CD5L CD81 CDA CDC14B CDC20 CDC23 CDC25C CDC37L1 CDC6 CDC7 CDC73 CDCA2 CDCA3 CDCA5 CDCA7 CDCA7L CDCA8 CDH19 CDHR2 CDK1 CDKL5 CDKN2B CDKN2C CDKN3 CDO1 CEBPD CEMIP CENPE CENPF CENPH CENPK CENPL CENPM CENPN CENPQ CENPU CENPW CEP128 CEP152 CEP41 CEP55 CES2 CETP CFD CFH CFHR3 CFHR4 CFHR5 CFI CFP CFTR CHEK1 CHI3L1 CHKA CHML CHRD CHST4 CHST7 CIDEB CIP2A CKAP2 CKAP2L CKAP4 CKAP5 CKS1B CKS2 CLCN5 CLDN10 CLEC1B CLEC4G CLEC4M CLGN CLIC1 CLIC6 CLRN3 CLTRN CLU CLYBL CMBL CMSS1 CNDP1 CNGA1 CNIH4 CNOT9 CNTN3 CNTN4 COA6 COCH COG5 COL15A1 COL1A1 COL1A2 COL21A1 COL4A1 COL4A2 COL4A3 COL5A2 COL8A1 COLEC10 COLEC11 COLEC12 COMMD2 COMMD8 COP1 COPZ2 COX20 COX7B2 COXFA4L3 CP CPB2 CPD CPE CPEB3 CPED1 CPN1 CPN2 CPS1 CPSF2 CPSF6 CPT2 CR1 CRHBP CRTAP CRYL1 CSAD CSE1L CSRNP1 CSTB CTDSPL2 CTH CTHRC1 CTNND2 CTSO CUX2 CXCL10 CXCL12 CXCL14 CXCL2 CYGB CYP1A1 CYP1A2 CYP26A1 CYP2A6 CYP2A7 CYP2B6 CYP2C18 CYP2C19 CYP2C8 CYP2C9 CYP2E1 CYP2J2 CYP2R1 CYP39A1 CYP3A4 CYP3A43 CYP3A5 CYP4A11 CYP4F11 CYP4F12 CYP4F2 CYP4F3 CYP4V2 CYP8B1 DAB1 DACH1 DAO DARS2 DBF4 DBH DBN1 DBR1 DCAF13 DCAF16 DCN DCXR DDX39A DDX49 DDX59 DEK DENR DEPDC1 DEPDC1B DEPDC7 DESI2 DHODH DHRS1 DHX57 DIAPH3 DIRAS3 DKK1 DLAT DLG5 DLGAP5 DMGDH DNA2 DNAH14 DNAJB11 DNAJC12 DNAJC22 DNAJC6 DNAJC9 DNALI1 DNASE1L3 DNM1L DONSON DPF3 DPH3 DPH6 DPP4 DPYS DR1 DRC8 DSCC1 DSG2 DSN1 DTD1 DTD2 DTL DTNA DTNBP1 DTX1 DTYMK DUS4L DUSP1 DUSP12 DUT DYNLT5 DYRK2 DZIP3 E2F3 E2F5 E2F7 E2F8 EBF1 ECHDC2 ECM1 ECM2 ECRG4 ECT2 EDIL3 EDNRB EEF1E1 EFCAB11 EFCAB7 EFHD1 EFNA4 EGLN1 EGR1 EHD3 EHD4 EHHADH EIF3H EIF5A2 ELOC ELOVL2 ELOVL6 ENAH ENG ENO1 ENO3 ENPEP ENPP4 ENSA ENTPD5 ENTREP3 EPB41L4A EPB41L4B EPDR1 EPHB1 EPHX2 EPPK1 EPRS1 ERCC8 ERMP1 ERO1A ESCO1 ESF1 ESM1 ESR1 ETFDH ETNK2 ETNPPL ETS2 EVA1A EXO1 EXOC2 EXOC6 EXOSC3 EXPH5 EZH2 F11 F12 F13A1 F7 F8 F9 FABP1 FABP5 FAH FAHD2A FAIM FAM110C FAM13A FAM149A FAM149B1 FAM216A FAM220A FAM229B FANCC FANCD2 FANCF FANCI FAXDC2 FBLIM1 FBP1 FBXO3 FBXO5 FCAMR FCGR2B FCN2 FCN3 FDPS FEN1 FERMT1 FETUB FEZ1 FGA FGB FGD6 FGL1 FHL1 FIGNL1 FIRRM FITM1 FLAD1 FLT1 FLVCR1 FMO2 FN1 FNDC4 FNDC5 FOS FOSB FOXK1 FOXM1 FOXP2 FREM2 FRRS1L FST FTCD FXYD1 FXYD6 FYB2 FYN FZD6 G0S2 G2E3 G6PC1 GABARAPL1 GABPB1 GABRB3 GADD45A GADD45B GALNT12 GAMT GAS2L3 GATD3 GBA3 GBP2 GCDH GCGR GCH1 GCKR GDA GDAP1 GDPD1 GEMIN2 GFRA1 GGPS1 GHR GINS1 GINS2 GJA1 GJB2 GJC1 GLDC GLDN GLMP GLOD5 GLRX3 GLS GLS2 GLUD2 GLUL GLYAT GLYCTK GMFB GMNN GMPS GNA14 GNAO1 GNE GNG4 GNMT GNS GOLPH3L GORAB GOT1 GOT2 GPATCH2 GPATCH2L GPATCH4 GPC3 GPD1 GPD2 GPLD1 GPM6A GPNMB GPR137C GPR146 GPR158 GPR160 GPSM2 GPT GPT2 GRAMD1C GREM2 GRHPR GRIA3 GRK3 GSPT2 GSTA4 GSTO2 GSTZ1 GTF2IRD1 GTPBP4 GTSE1 GYS2 H2AX H2AZ2 H3C6 HAAO HABP2 HADH HAGH HAL HAMP HAO1 HAO2 HAPLN4 HAUS3 HBB HDAC11 HEATR1 HECTD2 HELLS HEY1 HGD HGF HGFAC HHIP HIKESHI HILPDA HINT3 HJURP HKDC1 HLF HLTF HMGA1 HMGB2 HMGCL HMGCS2 HMGN4 HMGXB4 HMMR HNRNPU HOGA1 HOXA10 HOXA13 HOXD1 HP HPD HPGD HPR HPS1 HPS3 HPX HRG HS2ST1 HS6ST2 HSD11B1 HSD17B2 HSD17B6 HSF2 HSP90AB1 HSPA13 HSPA2 HSPA4 HSPB1 HTR2B HYAL1 ID1 IDO2 IFT81 IGF1 IGF2BP2 IGF2BP3 IGFALS IGFBP2 IGFBP3 IGFBP4 IGSF3 IL13RA2 IL18R1 IL1RAP IL20RB IL33 ILF2 ILF3 IMMP1L INAVA INMT INSIG1 INTS7 IP6K3 IQGAP3 IRAK1 IRF2BP2 IRF6 ISG20L2 ISX ITGA2 ITGA6 ITGA9 ITGB3BP ITIH1 ITIH4 ITLN1 IVD JCAD JPT1 KANK4 KAZN KBTBD11 KCNAB1 KCND3 KCNJ16 KCNJ5 KCNJ8 KCNK5 KCNMA1 KCNN2 KDM4C KDM5B KDM8 KHK KIAA1586 KIF11 KIF14 KIF15 KIF18A KIF18B KIF20A KIF23 KIF2A KIF2C KIF4A KIF5B KIN KLF9 KLHL34 KLHL7 KLKB1 KLRF1 KMO KNG1 KNL1 KNSTRN KNTC1 KPNA2 KPNA4 LAMA4 LAMC1 LAMP3 LAPTM4B LARP1B LARP4B LARS1 LBP LCAT LCOR LDB2 LDHD LEAP2 LECT2 LEF1 LEPR LGALS8 LGR5 LGSN LHX2 LIFR LILRB5 LIMK2 LIPC LMNA LMNB1 LOX LOXL4 LPA LPCAT1 LPGAT1 LPL LRG1 LRP11 LRRC1 LRRC31 LRRN3 LSM11 LTAP1 LTBP2 LY6E LYPD1 LYSET LYVE1 LYZ MACROD2 MAD1L1 MAD2L1 MAGEA1 MAL2 MAN1C1 MANEAL MAP3K13 MAP3K9 MAP4K4 MAP4K5 MAPK1 MAPK13 MAPK9 MARCHF3 MARCO MASP1 MASP2 MASTL MAT1A MATR3 MBL2 MBNL2 MCAM MCC MCM10 MCM2 MCM3 MCM4 MCM5 MCM6 MCM7 MCM8 MCTP1 MCUR1 MDK ME2 MECOM MED20 MED30 MELK MELTF MEP1A MESP1 METTL18 METTL21A MFAP3L MFSD2A MFSD6 MGMT MIB1 MICU3 MIPOL1 MIS18A MITD1 MKI67 MLLT10 MLYCD MMAA MME MMP11 MMP12 MMP9 MND1 MNS1 MOGAT1 MOGAT2 MPC1 MPDZ MPHOSPH9 MPP7 MPPED1 MPPED2 MPV17 MPZL1 MRAP2 MRE11 MRO MROH2A MRPL9 MRPS23 MRS2 MS4A6A MSH2 MSH6 MSI2 MSRA MST1 MSTO1 MT1E MT1F MT1G MT1H MT1HL1 MT1M MT1X MT2A MTFR2 MTHFD1 MTMR2 MTTP MUC13 MUC6 MXRA5 MYCN MYCT1 MYO10 MYO5C MYRIP MZT1 N4BP2L1 NAA50 NAAA NAMPT NANOS1 NAT2 NAV3 NBPF20 NCAM1 NCAPD2 NCAPG NCAPG2 NCAPH NCBP2 NDC1 NDC80 NDE1 NDFIP2 NDRG1 NEB NEDD4L NEK2 NENF NETO2 NEU1 NFE2L3 NFIC NGFR NKX3-1 NNMT NOL7 NOX4 NPAS2 NPC1L1 NPM1 NPR3 NPW NPY1R NQO1 NR1I2 NR1I3 NR3C2 NR4A2 NR4A3 NRAS NRCAM NREP NRG1 NRXN3 NSD2 NSMCE2 NSUN6 NTAQ1 NUDCD1 NUDT1 NUDT6 NUDT7 NUF2 NUP155 NUP160 NUP205 NUP37 NUSAP1 OAF OCLN OGDHL OIP5 OIT3 OLFML2B OLFML3 ORM1 OSBPL3 OSTM1 OTC OTUD6B P2RX4 P2RY13 P3H2 P4HA2 PACC1 PAIP2B PAK1 PALM2AKAP2 PAMR1 PAPSS2 PAQR8 PARD3B PARP12 PARPBP PBK PBLD PCCA PCDH9 PCK1 PCK2 PCLAF PCNA PCOLCE PCSK6 PDCD2 PDCD2L PDE11A PDE2A PDE7B PDGFA PDGFRA PDGFRL PDK4 PDLIM5 PDS5A PDSS1 PEA15 PEG10 PEMT PFDN4 PFKFB1 PFKFB2 PGAP4 PGK1 PGLYRP2 PGM1 PGM5 PHF19 PHIP PHLDA2 PHYHD1 PHYHIPL PI15 PIGC PIGF PIGR PIK3C2G PINK1 PIPOX PITPNM3 PKHD1 PKM PLA2G12A PLAC8 PLCB1 PLCXD3 PLG PLGLB2 PLIN1 PLPP2 PLPP3 PLPP5 PLXNC1 PM20D2 PNMA1 PNO1 PNPO PODXL POGK POLA1 POLE2 POLQ POLR3C PON1 PON3 POU2AF3 PPARGC1A PPFIBP1 PPID PPIL1 PPOX PPP1R1A PPP1R2 PPP1R3B PPP1R9A PRC1 PRCC PRG4 PRIM1 PRIM2 PRKAA2 PRKAB2 PRKAR2B PRKCI PRKDC PRLR PRMT3 PROC PRODH2 PROZ PRP4K PRR11 PRRX1 PRTFDC1 PRUNE1 PSD3 PSMA5 PSMD4 PSPH PSRC1 PTGDS PTGFRN PTGIS PTGR1 PTH1R PTHLH PTK2 PTMS PTN PTP4A3 PTPN14 PTPRB PTPRD PTTG1 PUS7 PWWP3B PXMP2 PXYLP1 PZP QDPR RAB11FIP4 RAB17 RAB26 RAB3B RAC1 RACGAP1 RAD1 RAD18 RAD51 RAD51AP1 RAD51C RAD54B RALA RAMP3 RAN RAP2B RAPH1 RARRES1 RASEF RBBP5 RBL1 RBM12 RBM24 RBM3 RBM33 RBM8A RBMS3 RBP5 RCAN1 RCL1 RCN2 RDH12 RDH16 REEP6 REG3A RETREG1 RFC3 RFC4 RFX5 RGCC RGN RHNO1 RHOB RIDA RIF1 RIOK1 RIPOR3 RIT1 RMI2 RNASE1 RNASEH2A RND3 RNF125 RNF8 ROBO1 RORA RPAP3 RPL39L RPS27 RPS6KC1 RRAGD RRM1 RRM2 RRP15 RSPO3 RSRC1 RTP3 RUNDC3B RUSC1 RUVBL1 S100A10 S100P SAAL1 SAC3D1 SACK1D SACK1H SACS SAE1 SAMD5 SARDH SASS6 SATB1 SAYSD1 SCAMP3 SCARA5 SCGN SDC1 SDS SEC14L2 SEC14L4 SELENBP1 SELENOM SEMA6A SEMA6D SEPTIN8 SERPINA1 SERPINA10 SERPINA4 SERPINA7 SERPINB1 SERPINF2 SERPING1 SERPINI1 SESTD1 SF3B4 SFN SFR1 SFRP1 SFRP4 SGCE SGO2 SHBG SHCBP1 SHMT1 SIAE SIGIRR SIGLEC11 SIK1 SINHCAF SIPA1L2 SKA1 SKA2 SKAP1 SKAP2 SKIL SLAMF8 SLC10A1 SLC13A5 SLC16A10 SLC16A2 SLC16A4 SLC17A1 SLC17A2 SLC17A3 SLC1A1 SLC1A2 SLC1A3 SLC22A1 SLC22A7 SLC23A2 SLC25A15 SLC25A18 SLC25A20 SLC25A25 SLC25A27 SLC25A40 SLC25A43 SLC25A47 SLC26A2 SLC26A3 SLC27A2 SLC27A5 SLC28A1 SLC30A9 SLC31A1 SLC35B3 SLC35D1 SLC37A4 SLC38A3 SLC38A4 SLC38A6 SLC39A10 SLC39A14 SLC39A5 SLC41A2 SLC44A1 SLC44A3 SLC45A4 SLC46A3 SLC4A4 SLC50A1 SLC6A12 SLC6A16 SLC6A8 SLC7A1 SLC7A11 SLC7A2 SLC9B2 SLC9D1 SLCO1B1 SLCO1B3 SLCO2B1 SLITRK6 SMAD9 SMARCC1 SMC2 SMC3 SMC4 SMIM13 SMIM24 SMYD3 SNRPB SNRPD1 SNX27 SOAT1 SOCS2 SOCS5 SORBS2 SORD SORL1 SORT1 SOX4 SOX9 SPA17 SPAG4 SPATA18 SPATS2 SPC25 SPDL1 SPEF2 SPIDR SPINK1 SPOCK1 SPP1 SPP2 SPRING1 SPRYD4 SPTBN1 SQLE SRD5A1 SRD5A2 SRPK2 SRPX SRRM2 SSR1 SSUH2 ST14 ST3GAL6 STAB2 STAM STAMBPL1 STARD5 STAU2 STC1 STEAP2 STEAP3 STEAP4 STIL STIP1 STK17A STK26 STK39 STMN1 STOM STRBP STX6 STXBP6 SUB1 SUCO SULF1 SULF2 SULT1A1 SULT1A2 SULT1C2 SULT1E1 SULT2A1 SUOX SUV39H2 SVIP SYNCRIP SYNE1 SYNJ2 SYPL1 SYT7 SYTL5 TACC3 TAF1A TAF5 TARBP1 TASOR TAT TATDN1 TBC1D31 TBCE TBL1XR1 TBXA2R TCF19 TCF21 TCP10L TDO2 TDRKH TEK TENM1 TES TESC TET1 TF TFPI2 TFR2 TFRC TGFBR3 THOC2 THOP1 THRSP THY1 TIMD4 TIPIN TIPRL TJP1 TKFC TKT TLCD1 TLCD4 TM6SF2 TMC5 TMEM100 TMEM131L TMEM154 TMEM171 TMEM209 TMEM220 TMEM237 TMEM255A TMEM267 TMEM45A TMEM47 TMEM65 TMEM68 TMEM74 TMPO TMPRSS3 TMT1B TNFRSF21 TNFSF15 TNFSF4 TNPO1 TNS2 TOMM40L TOP2A TOPBP1 TOX3 TP53BP2 TP53I3 TPD52 TPD52L1 TPGS2 TPM1 TPM4 TPPP2 TPR TPX2 TRAF5 TRAM1L1 TREM2 TRIM16 TRIM59 TRIM71 TRIP13 TRMT1L TRMT6 TRNP1 TROAP TRPC1 TSEN15 TSKU TSLP TTC13 TTC36 TTC39A TTC9 TTF2 TTK TTPAL TUBE1 TUFT1 TUG1 TWF1 TXNDC9 TYMS U2SURP UBAP2L UBE2C UBE2D1 UBE2Q2 UBE2S UBE2T UBE3B UBFD1 UBQLN4 UBXN10 UCHL5 UEVLD UGP2 UGT2B15 UGT2B28 UHRF1 UNK UPB1 UQCC6 UTP23 UTP25 VAMP4 VCAN VGLL3 VIPR1 VMO1 VNN1 VPS45 VPS72 VRK1 VSIG4 VXN WASF1 WASHC5 WDHD1 WDR72 WDR76 XDH XK XPO5 XPR1 YEATS2 YEATS4 YKT6 YWHAZ ZBED4 ZBED8 ZBTB16 ZBTB41 ZBTB9 ZC2HC1A ZDHHC13 ZFP1 ZFP36 ZFPM2 ZG16 ZGPAT ZHX1-C8orf76 ZIC2 ZKSCAN3 ZKSCAN5 ZNF107 ZNF143 ZNF165 ZNF239 ZNF300 ZNF320 ZNF322 ZNF385B ZNF468 ZNF473 ZNF585A ZNF600 ZNF605 ZNF623 ZNF655 ZNF678 ZNF718 ZNF738 ZNF765 ZNF83 ZNF92 ZSCAN16 ZSCAN31 ZWILCH ZWINT
